Paper: PMC3936768
Source: Rummagene, which extracts columns of genes from supplementary tables. Genes are given as human symbols even where the study used another organism, and not in the table's order.

Column: supp_gkt1136_nar-02079-x-2013-File011.xlsx-Feuil1-Unnamed_4
Caption: Supplementary Data
Genes (39): ATF3 BCLAF1 BRCA1 CTCF CTCFL E2F1 E2F6 ELF1 ESR1 FOSL1 FOSL2 FOXA2 GATA1 IRF1 JUND MAFK MAX MEF2A MEF2C MXI1 NR2C2 NRF1 PBX3 REST RFX5 SP1 SP2 SPI1 SRF STAT1 STAT2 STAT3 TCF12 THAP1 USF2 YY1 ZBTB7A ZNF143 ZNF274
